Paper: PMC8719428
Source: Rummagene, which extracts columns of genes from supplementary tables. Genes are given as human symbols even where the study used another organism, and not in the table's order.

Column: DAD2-13-e12270-s002.xlsx-S8-Table_S8_FUMA-annotated_1_557_genes_including_protein-coding_non-coding_RNA_and_other_genes_e_g_pseudogenes
Caption: (http://www.ukbiobank.ac.uk) were used to calculate polygenic risk scores for the 12 AD‐related traits (Table **S1**)  Tables S1‐S11  Click here for additional data file
Genes (792): ABCB9, ABHD14A, ABHD14B, ACOT2, ACTBL2, ACTR1A, ADGRV1, ADO, AFF3, AHCYL1, AKAP6, AKR1B1, AKTIP, ALAS1, ALDOA, ALMS1, AMIGO1, AMIGO3, AMT, ANKHD1-EIF4EBP3, AP1G1, AP3B2, APBA1, APEH, APOBEC3C, APOBR, ARFGEF2, ARHGAP15, ARHGAP27, ARHGAP39, ARID1B, ARID5B, ARIH2, ARL17A, ARL17B, ARL6IP4, ARMC1, ARMC2, ARMH3, ARRDC2, ARTN, AS3MT, ASPHD1, ATF4, ATF7IP, ATP23, ATP2A1, ATP5MC1, ATP6V0B, ATRIP, ATXN1L, ATXN2L, ATXN7L2, AVIL, AVL9, B4GALNT1, B4GALT2, BAHD1, BAP1, BARHL2, BCL11A, BHLHE22, BLOC1S2, BNIP3, BOLL, BRWD1, BSN, BTBD1, C15orf40, C17orf58, C1QL1, C1orf210, C3orf38, C3orf62, C8orf82, C9orf50, CACNA1C, CACNA2D2, CACNB3, CACYBP, CADM2, CALN1, CALU, CAMK2N1, CAMKV, CCDC124, CCDC24, CCDC32, CCDC43, CCDC51, CCDC62, CCDC71, CCDC82, CCNH, CCT7, CD14, CD164, CDC14B, CDC20, CDC42, CDC73, CDH11, CDH4, CDHR4, CDK2AP1, CDKAL1, CELSR2, CELSR3, CENPW, CEP170, CEP57, CEP57L1, CERKL, CETN3, CFAP276, CGGBP1, CHCHD3, CHST10, CIMIP7, CISH, CLIP1, CLPX, CLTC, CNOT4, CNTF, COG4, COL11A1, COL16A1, COL7A1, COMMD5, CPD, CPEB1, CRAT, CREB3L4, CREG2, CRHR1, CRLF3, CRTC2, CSE1L, CSRNP3, CTDSP2, CTPS1, CUEDC2, CWF19L1, CYB561D1, CYB561D2, CYP27B1, CYSTM1, DAG1, DALRD3, DAND5, DARS2, DBF4B, DCAF16, DCAF4, DCC, DCP1B, DDIT4L, DDX27, DDX55, DEMA1, DENND4A, DENND4B, DEPDC1B, DHODH, DHX38, DIMT1, DIS3L, DISP2, DMXL2, DNAAF19, DNAL1, DND1, DOLPP1, DPCD, DPP4, DPP8, DPYD, DUSP11, DUSP7, EBNA1BP2, EDN2, EEF1AKMT1, EEF1AKMT3, EFCAB5, EFL1, EFNA5, EFTUD2, EGR2, EIF3C, EIF3CL, EIF4EBP3, EIF5, ELAPOR1, ELAVL2, ELF3, ELOVL1, ELOVL3, ELOVL7, ENDOD1, EPHA3, ERBB3, ERCC6L2, ERCC8, ERLIN1, ESRRG, ETS2, EXO5, EXOC4, FAM120A, FAM120AOS, FAM187A, FAM193A, FAM76B, FASTKD4, FBXL15, FBXL17, FBXL4, FBXO41, FCHO1, FGF8, FHIP1A, FKBP11, FKBP4, FMNL1, FNBP1, FNIP2, FOLH1, FOXG1, FOXJ3, FOXO3, FOXO6, FOXP1, FSCN3, FTCDNL1, FZD2, GALNT3, GARIN1A, GATAD2B, GATB, GBF1, GCC1, GDPD1, GET1, GIN1, GJC1, GLCCI1, GLDN, GLRX2, GLT8D1, GLYCTK, GMPPB, GNAI2, GNAT1, GNL3, GNL3L, GOLGA6L9, GOSR1, GPD2, GPR61, GPX1, GRIA4, GRM3, GSTM3, GSTM4, H2AZ2, HABP4, HACD3, HARS1, HARS2, HBEGF, HCRTR1, HEMK1, HEXIM2, HIGD1B, HIP1R, HIRIP3, HNRNPA1L3, HOMER2, HP, HPR, HPS6, HSF5, HYAL1, HYAL2, HYAL3, HYI, ID4, IER2, IER5L, IFI30, IFT57, IFT88, IGBP1C, IGDCC4, IGF2BP1, IGIP, IHO1, IK, IKZF2, IL12RB1, IL17D, IL20RB, IL27, INA, INHBC, INKA1, INO80E, INTS14, INTS3, IP6K1, IP6K2, IPO11, IPO13, IPO9, IST1, ITGA4, ITGB6, ITIH1, ITIH3, ITIH4, IVD, JMJD1C, JRKL, JTB, KALRN, KANSL1, KBTBD2, KCNH1, KCNIP2, KCNN1, KDM2B, KDM4A, KDM4E, KIF22, KIFC2, KLHDC8B, KMT2D, KMT2E, KMT5A, KNTC1, LAMB2, LAMTOR5, LAT, LCA5L, LCMT1, LCORL, LDB1, LINC02210-CRHR1, LMOD1, LONRF2, LRGUK, LRRC14, LRRC24, LRRC25, LRRC37A, LRRC37A2, LRRC37A3, LRRC53, LRRC7, LRRC8A, LRRN2, LSM4, LSMEM2, LYG2, LYSMD2, LYSMD3, LZTS2, MACIR, MAML3, MAN2A1, MANF, MAP3K14, MAPT, MARK3, MARVELD3, MAST1, MAST3, MAZ, MBLAC2, MCM3, MDM4, MED27, MED8, MEF2C, METTL1, MGAT3, MICAL1, MIEF1, MIGA2, MLXIP, MMS22L, MOB1A, MON1A, MORC2, MPHOSPH9, MPV17L2, MRPS14, MSANTD4, MSI2, MSL2, MST1, MST1R, MTFMT, MTFR1, MTMR2, MTMR4, MTRFR, MUL1, MYBPHL, MYCN, MYL11, NAA80, NAT8, NCAPG, NCK1, NCKIPSD, NDUFA2, NDUFAF2, NDUFAF3, NEGR1, NEK4, NEUROD1, NFASC, NFATC2IP, NFIX, NFKB2, NICN1, NISCH, NKIRAS1, NMT1, NOVA1, NPIPB6, NPIPB7, NPIPB9, NPM3, NPRL2, NR1D2, NR2F1, NR2F6, NR4A2, NRBF2, NRG2, NSF, NSRP1, NT5DC2, NUMB, NUP210L, NUPR1, NUTM2F, NUTM2G, NXPH4, NYAP2, OGA, OGFOD2, OLFM3, OPN1SW, OR5AK2, OSBP2, P4HTM, PAIP2, PAIP2B, PAM, PARP16, PBRM1, PCCB, PCDH17, PCDHA1, PCDHA10, PCDHA11, PCDHA12, PCDHA13, PCDHA2, PCDHA3, PCDHA4, PCDHA5, PCDHA6, PCDHA7, PCDHA8, PCDHA9, PCDHAC2, PCDHB10, PCDHB15, PCDHB3, PCDHB5, PCDHB9, PCDHGB2, PCDHGC4, PCDHGC5, PCGF3, PDCD7, PDCL3, PDE1C, PDE4D, PDE7A, PDGFD, PEF1, PFDN1, PFKFB4, PHF7, PHLPP2, PIK3R2, PITPNM2, PITX3, PKD2L1, PLBD1, PLCL1, PLCL2, PLEKHM1, PLK2, PLXNB1, PMFBP1, POC1A, POLL, POLR3G, POU1F1, POU3F2, POU4F2, POU6F2, PPA2, PPIA, PPID, PPIP5K2, PPM1E, PPM1M, PPP1R16A, PPP1R17, PPP2R2D, PPP2R3A, PRADC1, PREX1, PRKAG1, PRKAR2A, PRKD1, PSD, PSEN1, PSMA5, PSMD14, PSMG1, PSRC1, PTBP2, PTCH1, PTGER3, PTGR2, PTPA, PTPRF, PTPRO, PTPRT, PURA, PURB, PURG, PYROXD1, QARS1, QRICH1, RAB11A, RAB13, RAB3A, RAB5B, RABGAP1L, RAD51C, RAI1, RAMAC, RAPGEF2, RASSF1, RBFOX1, RBL2, RBM25, RBM5, RBM6, RBMS1, RECQL4, REEP3, RERG, RFT1, RHEBL1, RHOA, RILPL2, RINT1, RIOX1, RNF123, RNF185, RNF4, RNF43, RNPC3, RNPEP, RPA3, RPL29, RPL3, RPL8, RPS26, RSPO3, RSRC2, RTBDN, RTKN2, RUNX1T1, RWDD3, S100A16, SALL1, SARS1, SATB2, SAXO2, SBNO1, SCFD1, SCG3, SCMH1, SCN2A, SCOC, SCPEP1, SDC3, SDCCAG8, SEMA3B, SEMA3F, SEMA6D, SEPTIN4, SERPING1, SESN1, SESN3, SET, SEZ6L2, SF3B3, SFMBT1, SGSM3, SH2B1, SH3BGR, SH3D19, SH3GLB2, SHISA4, SHISA5, SKA2, SLC22A23, SLC24A1, SLC25A20, SLC25A46, SLC26A6, SLC2A1, SLC33A2, SLC35A4, SLC35G2, SLC39A1, SLC39A8, SLC4A10, SLC4A9, SLC68A1, SLC6A9, SLC9C2, SMG8, SMIM13, SMIM15, SMTN, SND1, SNF8, SNX3, SNX7, SORCS3, SORT1, SPCS1, SPG21, SPMIP2, SPMIP3, SPNS1, SPPL2C, SRA1, SREBF1, SRPK2, ST3GAL3, STAB1, STAG1, STAU1, STH, STIMATE, STIMATE-MUSTN1, STMP1, STRIP1, STX10, SUFU, SULT1A1, SULT1A2, SUOX, SUPT4H1, SYNGR1, SYPL2, SYT1, SZT2, TAB1, TAF7, TANK, TAOK2, TBC1D10B, TCTA, TCTN2, TDRD3, TET2, TEX14, TEX15, TFAP2B, TFAP2D, THRB, TIE1, TIMM10, TIMM17A, TKT, TLCD3B, TLR9, TMA7, TMCO6, TMEM115, TMEM125, TMEM154, TMEM161B, TMEM167B, TMEM170B, TMEM232, TMEM89, TMOD2, TMX2, TNIP2, TNRC6A, TOM1L1, TOM1L2, TONSL, TPRKB, TRAIP, TREX1, TRMT61A, TSFM, TSHZ3, TSNARE1, TSPAN31, TSPAN9, TSPOAP1, TTC21B, TTC29, TTLL6, TUBA1A, TUBA1C, TUFM, TUG1, TUSC2, TWF2, TXNL4B, UBA7, UBE2E1, UBE2Z, UMAD1, UQCC5, UQCRC1, USH2A, USP19, USP4, VPS41, VRK2, WDR47, WDR55, WDR6, WHAMM, WNT3, WNT4, WNT9B, WRN, XPO4, XPO6, YJU2B, YPEL2, ZBTB18, ZCCHC8, ZDHHC12, ZDHHC5, ZFTRAF1, ZFYVE1, ZG16, ZKSCAN2, ZMAT2, ZMIZ2, ZMYND10, ZMYND8, ZNF19, ZNF251, ZNF34, ZNF367, ZNF410, ZNF48, ZNF510, ZNF517, ZNF589, ZNF638, ZNF654, ZNF782, ZNF800, ZNF821, ZNFX1, ZRANB2, ZSWIM6

Column: DAD2-13-e12270-s002.xlsx-S8-Unnamed_1
Caption: (http://www.ukbiobank.ac.uk) were used to calculate polygenic risk scores for the 12 AD‐related traits (Table **S1**)  Tables S1‐S11  Click here for additional data file
Genes (799): ABCB9, ABHD14A, ABHD14B, ACOT2, ACTBL2, ACTR1A, ADGRV1, ADO, AFF3, AHCYL1, AKAP6, AKR1B1, AKTIP, ALAS1, ALDOA, ALMS1, AMIGO1, AMIGO3, AMT, ANKHD1-EIF4EBP3, AP1G1, AP3B2, APBA1, APEH, APOBEC3C, APOBR, ARFGEF2, ARHGAP15, ARHGAP27, ARHGAP39, ARID1B, ARID5B, ARIH2, ARL17A, ARL17B, ARL6IP4, ARMC1, ARMC2, ARMH3, ARRDC2, ARTN, AS3MT, ASPHD1, ATF4, ATF7IP, ATP23, ATP2A1, ATP5MC1, ATP6V0B, ATRIP, ATXN1L, ATXN2L, ATXN7L2, AVIL, AVL9, B4GALNT1, B4GALT2, BAHD1, BAP1, BARHL2, BCL11A, BHLHE22, BLOC1S2, BNIP3, BOLL, BRWD1, BSN, BTBD1, C15orf40, C17orf58, C1QL1, C1orf210, C3orf38, C3orf62, C8orf82, C9orf50, CACNA1C, CACNA2D2, CACNB3, CACYBP, CADM2, CALN1, CALU, CAMK2N1, CAMKV, CCDC124, CCDC24, CCDC32, CCDC43, CCDC51, CCDC62, CCDC71, CCDC82, CCL3L3, CCNH, CCT7, CD14, CD164, CDC14B, CDC20, CDC42, CDC73, CDH11, CDH4, CDHR4, CDK2AP1, CDKAL1, CELSR2, CELSR3, CENPW, CEP170, CEP57, CEP57L1, CERKL, CETN3, CFAP276, CGGBP1, CHCHD3, CHST10, CIMIP7, CISH, CLIP1, CLN3, CLPX, CLTC, CNOT4, CNTF, COG4, COL11A1, COL16A1, COL7A1, COMMD5, CPD, CPEB1, CRAT, CREB3L4, CREG2, CRHR1, CRLF3, CRTC2, CSE1L, CSRNP3, CTDSP2, CTPS1, CUEDC2, CWF19L1, CYB561D1, CYB561D2, CYP27B1, CYSTM1, DAG1, DALRD3, DAND5, DARS2, DBF4B, DCAF16, DCAF4, DCC, DCP1B, DDIT4L, DDX27, DDX55, DEMA1, DENND4A, DENND4B, DEPDC1B, DHODH, DHRS11, DHX38, DIMT1, DIS3L, DISP2, DMXL2, DNAAF19, DNAL1, DND1, DOLPP1, DPCD, DPP4, DPP8, DPYD, DUSP11, DUSP7, EBNA1BP2, EDN2, EEF1AKMT1, EEF1AKMT3, EFCAB5, EFNA5, EFTUD2, EGR2, EIF3C, EIF3CL, EIF4EBP3, EIF5, ELAPOR1, ELAVL2, ELF3, ELOVL1, ELOVL3, ELOVL7, ENDOD1, EPHA3, ERBB3, ERCC6L2, ERCC8, ERLIN1, ESRRG, ETS2, EXO5, EXOC4, FAM120A, FAM120AOS, FAM187A, FAM193A, FAM76B, FASTKD4, FBXL15, FBXL17, FBXL4, FBXO41, FCHO1, FGF8, FHIP1A, FKBP11, FKBP4, FMNL1, FNBP1, FNIP2, FOLH1, FOXG1, FOXJ3, FOXO3, FOXO6, FOXP1, FSCN3, FTCDNL1, FZD2, GALNT3, GARIN1A, GATAD2B, GATB, GBF1, GCC1, GDPD1, GET1, GGNBP2, GIN1, GJC1, GLCCI1, GLDN, GLRX2, GLT8D1, GLYCTK, GMPPB, GNAI2, GNAT1, GNL3, GNL3L, GOLGA6L10, GOLGA6L9, GOSR1, GPD2, GPR61, GPX1, GRIA4, GRM3, GSTM3, GSTM4, H2AZ2, HABP4, HACD3, HARS1, HARS2, HBEGF, HCRTR1, HEMK1, HEXIM2, HIGD1B, HIP1R, HIRIP3, HNRNPA1L3, HOMER2, HP, HPR, HPS6, HSF5, HYAL1, HYAL2, HYAL3, HYI, ID4, IER2, IER5L, IFI30, IFT57, IFT88, IGDCC4, IGF2BP1, IGIP, IHO1, IK, IKZF2, IL12RB1, IL17D, IL20RB, IL27, INA, INHBC, INKA1, INO80E, INTS14, INTS3, IP6K1, IP6K2, IPO11, IPO13, IPO9, IST1, ITGA4, ITGB6, ITIH1, ITIH3, ITIH4, IVD, JMJD1C, JRKL, JTB, KALRN, KANSL1, KBTBD2, KCNH1, KCNIP2, KCNN1, KDM2B, KDM4A, KDM4E, KIF22, KIFC2, KLHDC8B, KMT2D, KMT2E, KMT5A, KNTC1, LAMB2, LAMTOR5, LAT, LCA5L, LCMT1, LCORL, LDB1, LMOD1, LONRF2, LRGUK, LRRC14, LRRC24, LRRC25, LRRC37A, LRRC37A2, LRRC37A3, LRRC53, LRRC7, LRRC8A, LRRN2, LSM4, LSMEM2, LYG2, LYSMD2, LYSMD3, LZTS2, MACIR, MAML3, MAN2A1, MANF, MAP3K14, MAPT, MARK3, MARVELD3, MAST1, MAST3, MAZ, MBLAC2, MCM3, MDM4, MED27, MED8, MEF2C, METTL1, MGAT3, MICAL1, MIEF1, MIGA2, MLXIP, MMS22L, MOB1A, MON1A, MORC2, MPHOSPH9, MPV17L2, MRM1, MRPS14, MSANTD4, MSI2, MSL2, MST1, MST1R, MTFMT, MTFR1, MTMR2, MTMR4, MTRFR, MUL1, MYBPHL, MYCN, MYL11, MYO19, NAT8, NCAPG, NCK1, NCKIPSD, NDUFA2, NDUFAF2, NDUFAF3, NEGR1, NEK4, NEUROD1, NFASC, NFATC2IP, NFIX, NFKB2, NICN1, NISCH, NKIRAS1, NMT1, NOVA1, NPIPB6, NPIPB7, NPIPB9, NPM3, NPRL2, NR1D2, NR2F1, NR2F6, NR4A2, NRBF2, NRG2, NSF, NSRP1, NT5DC2, NUMB, NUP210L, NUPR1, NUTM2F, NUTM2G, NXPH4, NYAP2, OGA, OGFOD2, OLFM3, OPN1SW, OR5AK2, OSBP2, P4HTM, PAIP2, PAIP2B, PAM, PARP16, PBRM1, PCCB, PCDH17, PCDHA1, PCDHA10, PCDHA11, PCDHA12, PCDHA13, PCDHA2, PCDHA3, PCDHA4, PCDHA5, PCDHA6, PCDHA7, PCDHA8, PCDHA9, PCDHAC2, PCDHB10, PCDHB15, PCDHB3, PCDHB5, PCDHB9, PCDHGB2, PCDHGC4, PCDHGC5, PCGF3, PDCD7, PDCL3, PDE1C, PDE4D, PDE7A, PDGFD, PEF1, PFDN1, PFKFB4, PHF7, PHLPP2, PIGW, PIK3R2, PITPNM2, PITX3, PKD1L3, PKD2L1, PLBD1, PLCL1, PLCL2, PLEKHM1, PLK2, PLXNB1, PMFBP1, POC1A, POLL, POLR3G, POU1F1, POU3F2, POU4F2, POU6F2, PPA2, PPIA, PPID, PPIP5K2, PPM1E, PPM1M, PPP1R16A, PPP1R17, PPP2R2D, PPP2R3A, PRADC1, PREX1, PRKAG1, PRKAR2A, PRKD1, PSD, PSEN1, PSMA5, PSMD14, PSMG1, PSRC1, PTBP2, PTCH1, PTGER3, PTGR2, PTPA, PTPRF, PTPRO, PTPRT, PURA, PURB, PURG, PYROXD1, QRICH1, RAB11A, RAB13, RAB3A, RAB5B, RABGAP1L, RAD51C, RAI1, RAMAC, RAPGEF2, RASSF1, RBFOX1, RBL2, RBM15B, RBM25, RBM5, RBM6, RBMS1, RDM1, RECQL4, REEP3, RERG, RFT1, RHEBL1, RHOA, RILPL2, RINT1, RIOX1, RNF123, RNF185, RNF4, RNF43, RNPC3, RNPEP, RPA3, RPL29, RPL3, RPL8, RPS26, RSPO3, RSRC2, RTBDN, RTKN2, RUNX1T1, RWDD3, S100A16, SALL1, SATB2, SAXO2, SBNO1, SCFD1, SCG3, SCMH1, SCN2A, SCOC, SCPEP1, SDC3, SDCCAG8, SEMA3B, SEMA3F, SEMA6D, SERPING1, SESN1, SESN3, SET, SEZ6L2, SF3B3, SFMBT1, SGSM3, SH2B1, SH3BGR, SH3D19, SH3GLB2, SHISA4, SHISA5, SKA2, SLC22A23, SLC24A1, SLC25A20, SLC25A46, SLC26A6, SLC2A1, SLC33A2, SLC35A4, SLC35G2, SLC39A1, SLC39A8, SLC4A10, SLC4A9, SLC68A1, SLC6A9, SLC9C2, SMG8, SMIM13, SMIM15, SMTN, SND1, SNF8, SNX3, SNX7, SORCS3, SORT1, SPATA32, SPCS1, SPG21, SPMIP2, SPMIP3, SPNS1, SPPL2C, SRA1, SREBF1, SRPK2, SRSF8, ST3GAL3, STAB1, STAG1, STAU1, STH, STIMATE, STIMATE-MUSTN1, STMP1, STRIP1, STX10, SUFU, SULT1A1, SULT1A2, SUOX, SUPT4H1, SYNGR1, SYPL2, SYT1, SZT2, TAB1, TAF7, TANK, TAOK2, TBC1D10B, TCTA, TCTN2, TDRD3, TET2, TEX14, TEX15, TFAP2B, TFAP2D, THRB, TIE1, TIMM10, TIMM17A, TKT, TLCD3B, TLR9, TMA7, TMCO6, TMEM115, TMEM125, TMEM154, TMEM161B, TMEM167B, TMEM170B, TMEM232, TMEM89, TMOD2, TMX2, TNIP2, TNRC6A, TOM1L1, TOM1L2, TONSL, TPRKB, TRAIP, TREX1, TRMT61A, TSFM, TSHZ3, TSNARE1, TSPAN31, TSPAN9, TSPOAP1, TTC21B, TTC29, TTLL6, TUBA1A, TUBA1C, TUFM, TUG1, TUSC2, TWF2, TXNL4B, UBA7, UBE2E1, UBE2Z, UMAD1, UQCC5, UQCRC1, USH2A, USP19, USP4, VPS41, VRK2, WDR47, WDR55, WDR6, WHAMM, WNT3, WNT4, WNT9B, WRN, XPO4, XPO6, YJU2B, YPEL2, ZBTB18, ZCCHC8, ZDHHC12, ZDHHC5, ZFTRAF1, ZFYVE1, ZG16, ZKSCAN2, ZMAT2, ZMIZ2, ZMYND10, ZMYND8, ZNF19, ZNF251, ZNF34, ZNF367, ZNF410, ZNF48, ZNF510, ZNF517, ZNF589, ZNF638, ZNF654, ZNF782, ZNF800, ZNF821, ZNFX1, ZNHIT3, ZRANB2, ZSWIM6

Column: DAD2-13-e12270-s002.xlsx-S8-Unnamed_8
Caption: (http://www.ukbiobank.ac.uk) were used to calculate polygenic risk scores for the 12 AD‐related traits (Table **S1**)  Tables S1‐S11  Click here for additional data file
Genes (799): ABCB9, ABHD14A, ABHD14B, ACOT2, ACTBL2, ACTR1A, ADGRV1, ADO, AFF3, AHCYL1, AKAP6, AKR1B1, AKTIP, ALAS1, ALDOA, ALMS1, AMIGO1, AMIGO3, AMT, ANKHD1-EIF4EBP3, AP1G1, AP3B2, APBA1, APEH, APOBEC3C, APOBR, ARFGEF2, ARHGAP15, ARHGAP27, ARHGAP39, ARID1B, ARID5B, ARIH2, ARL17A, ARL17B, ARL6IP4, ARMC1, ARMC2, ARMH3, ARRDC2, ARTN, AS3MT, ASPHD1, ATF4, ATF7IP, ATP23, ATP2A1, ATP5MC1, ATP6V0B, ATRIP, ATXN1L, ATXN2L, ATXN7L2, AVIL, AVL9, B4GALNT1, B4GALT2, BAHD1, BAP1, BARHL2, BCL11A, BHLHE22, BLOC1S2, BNIP3, BOLL, BRWD1, BSN, BTBD1, C15orf40, C17orf58, C1QL1, C1orf210, C3orf38, C3orf62, C8orf82, C9orf50, CACNA1C, CACNA2D2, CACNB3, CACYBP, CADM2, CALN1, CALU, CAMK2N1, CAMKV, CCDC124, CCDC24, CCDC32, CCDC43, CCDC51, CCDC62, CCDC71, CCDC82, CCL3L3, CCNH, CCT7, CD14, CD164, CDC14B, CDC20, CDC42, CDC73, CDH11, CDH4, CDHR4, CDK2AP1, CDKAL1, CELSR2, CELSR3, CENPW, CEP170, CEP57, CEP57L1, CERKL, CETN3, CFAP276, CGGBP1, CHCHD3, CHST10, CIMIP7, CISH, CLIP1, CLN3, CLPX, CLTC, CNOT4, CNTF, COG4, COL11A1, COL16A1, COL7A1, COMMD5, CPD, CPEB1, CRAT, CREB3L4, CREG2, CRHR1, CRLF3, CRTC2, CSE1L, CSRNP3, CTDSP2, CTPS1, CUEDC2, CWF19L1, CYB561D1, CYB561D2, CYP27B1, CYSTM1, DAG1, DALRD3, DAND5, DARS2, DBF4B, DCAF16, DCAF4, DCC, DCP1B, DDIT4L, DDX27, DDX55, DEMA1, DENND4A, DENND4B, DEPDC1B, DHODH, DHRS11, DHX38, DIMT1, DIS3L, DISP2, DMXL2, DNAAF19, DNAL1, DND1, DOLPP1, DPCD, DPP4, DPP8, DPYD, DUSP11, DUSP7, EBNA1BP2, EDN2, EEF1AKMT1, EEF1AKMT3, EFCAB5, EFNA5, EFTUD2, EGR2, EIF3C, EIF3CL, EIF4EBP3, EIF5, ELAPOR1, ELAVL2, ELF3, ELOVL1, ELOVL3, ELOVL7, ENDOD1, EPHA3, ERBB3, ERCC6L2, ERCC8, ERLIN1, ESRRG, ETS2, EXO5, EXOC4, FAM120A, FAM120AOS, FAM187A, FAM193A, FAM76B, FASTKD4, FBXL15, FBXL17, FBXL4, FBXO41, FCHO1, FGF8, FHIP1A, FKBP11, FKBP4, FMNL1, FNBP1, FNDC3A, FNIP2, FOLH1, FOXG1, FOXJ3, FOXO3, FOXO6, FOXP1, FSCN3, FTCDNL1, FZD2, GALNT3, GARIN1A, GATAD2B, GATB, GBF1, GCC1, GDPD1, GET1, GGNBP2, GIN1, GJC1, GLCCI1, GLDN, GLRX2, GLT8D1, GLYCTK, GMPPB, GNAI2, GNAT1, GNL3, GNL3L, GOLGA6L10, GOLGA6L9, GOSR1, GPD2, GPR61, GPX1, GRIA4, GRM3, GSTM3, GSTM4, H2AZ2, HABP4, HACD3, HARS1, HARS2, HBEGF, HCRTR1, HEMK1, HEXIM2, HIGD1B, HIP1R, HIRIP3, HNRNPA1L3, HOMER2, HP, HPR, HPS6, HSF5, HYAL1, HYAL2, HYAL3, HYI, ID4, IER2, IER5L, IFI30, IFT57, IFT88, IGDCC4, IGF2BP1, IGIP, IHO1, IK, IKZF2, IL12RB1, IL17D, IL20RB, IL27, INA, INHBC, INKA1, INO80E, INTS14, INTS3, IP6K1, IP6K2, IPO11, IPO13, IPO9, IST1, ITGA4, ITGB6, ITIH1, ITIH3, ITIH4, IVD, JMJD1C, JRKL, JTB, KALRN, KANSL1, KBTBD2, KCNH1, KCNIP2, KCNN1, KDM2B, KDM4A, KDM4E, KIF22, KIFC2, KLHDC8B, KMT2D, KMT2E, KMT5A, KNTC1, LAMB2, LAMTOR5, LAT, LCA5L, LCMT1, LCORL, LDB1, LINC02210-CRHR1, LMOD1, LONRF2, LRGUK, LRRC14, LRRC24, LRRC25, LRRC37A, LRRC37A2, LRRC37A3, LRRC53, LRRC7, LRRC8A, LRRN2, LSM4, LSMEM2, LYG2, LYSMD2, LYSMD3, LZTS2, MACIR, MAML3, MAN2A1, MANF, MAP3K14, MAPT, MARK3, MARVELD3, MAST1, MAST3, MAZ, MBLAC2, MCM3, MDM4, MED27, MED8, MEF2C, METTL1, MGAT3, MICAL1, MIEF1, MIGA2, MLXIP, MMS22L, MOB1A, MON1A, MORC2, MPHOSPH9, MPV17L2, MRPS14, MSANTD4, MSI2, MSL2, MST1, MST1R, MTFMT, MTFR1, MTMR2, MTMR4, MTRFR, MUL1, MYBPHL, MYCN, MYL11, MYO19, NAT8, NCAPG, NCK1, NCKIPSD, NDUFA2, NDUFAF2, NDUFAF3, NEGR1, NEK4, NEUROD1, NFASC, NFATC2IP, NFIX, NFKB2, NICN1, NISCH, NKIRAS1, NMT1, NOVA1, NPIPB6, NPIPB7, NPIPB9, NPM3, NPRL2, NR1D2, NR2F1, NR2F6, NR4A2, NRBF2, NRG2, NSF, NSRP1, NT5DC2, NUMB, NUP210L, NUPR1, NUTM2F, NUTM2G, NXPH4, NYAP2, OGA, OGFOD2, OLFM3, OPN1SW, OR5AK2, OSBP2, P4HTM, PAIP2, PAIP2B, PAM, PARP16, PBRM1, PCCB, PCDH17, PCDHA1, PCDHA10, PCDHA11, PCDHA12, PCDHA13, PCDHA2, PCDHA3, PCDHA4, PCDHA5, PCDHA6, PCDHA7, PCDHA8, PCDHA9, PCDHAC2, PCDHB10, PCDHB15, PCDHB3, PCDHB5, PCDHB9, PCDHGB2, PCDHGC4, PCDHGC5, PCGF3, PDCD7, PDCL3, PDE1C, PDE4D, PDE7A, PDGFD, PEF1, PFDN1, PFKFB4, PHF7, PHLPP2, PIGW, PIK3R2, PITPNM2, PITX3, PKD1L3, PKD2L1, PLBD1, PLCL1, PLCL2, PLEKHM1, PLK2, PLXNB1, PMFBP1, POC1A, POLL, POLR3G, POU1F1, POU3F2, POU4F2, POU6F2, PPA2, PPIA, PPID, PPIP5K2, PPM1E, PPM1M, PPP1R16A, PPP1R17, PPP2R2D, PPP2R3A, PRADC1, PREX1, PRKAG1, PRKAR2A, PRKD1, PSD, PSEN1, PSMA5, PSMD14, PSMG1, PSRC1, PTBP2, PTCH1, PTGER3, PTGR2, PTPA, PTPRF, PTPRO, PTPRT, PURA, PURB, PURG, PYROXD1, QRICH1, RAB11A, RAB13, RAB3A, RAB5B, RABGAP1L, RAD51C, RAI1, RAMAC, RAPGEF2, RASSF1, RBFOX1, RBL2, RBM15B, RBM25, RBM5, RBM6, RBMS1, RDM1, RECQL4, REEP3, RERG, RFT1, RHEBL1, RHOA, RILPL2, RINT1, RIOX1, RNF123, RNF185, RNF4, RNF43, RNPC3, RNPEP, RPA3, RPL29, RPL3, RPL8, RPS26, RSPO3, RSRC2, RTBDN, RTKN2, RUNX1T1, RWDD3, S100A16, SALL1, SATB2, SAXO2, SBNO1, SCFD1, SCG3, SCMH1, SCN2A, SCOC, SCPEP1, SDC3, SDCCAG8, SEMA3B, SEMA3F, SEMA6D, SERPING1, SESN1, SESN3, SET, SEZ6L2, SF3B3, SFMBT1, SGSM3, SH2B1, SH3BGR, SH3D19, SH3GLB2, SHISA4, SHISA5, SKA2, SLC22A23, SLC24A1, SLC25A20, SLC25A46, SLC26A6, SLC2A1, SLC33A2, SLC35A4, SLC35G2, SLC39A1, SLC39A8, SLC4A10, SLC4A9, SLC68A1, SLC6A9, SLC9C2, SMG8, SMIM13, SMIM15, SMTN, SND1, SNF8, SNX3, SNX7, SORCS3, SORT1, SPCS1, SPG21, SPMIP2, SPMIP3, SPNS1, SPPL2C, SRA1, SREBF1, SRPK2, SRSF8, ST3GAL3, STAB1, STAG1, STAU1, STH, STIMATE, STIMATE-MUSTN1, STMP1, STRIP1, STX10, SUFU, SULT1A1, SULT1A2, SUOX, SUPT4H1, SYNGR1, SYPL2, SYT1, SZT2, TAB1, TAF7, TANK, TAOK2, TBC1D10B, TCTA, TCTN2, TDRD3, TET2, TEX14, TEX15, TFAP2B, TFAP2D, THRB, TIE1, TIMM10, TIMM17A, TKT, TLCD3B, TLR9, TMA7, TMCO6, TMEM115, TMEM125, TMEM154, TMEM161B, TMEM167B, TMEM170B, TMEM232, TMEM89, TMOD2, TMX2, TNIP2, TNRC6A, TOM1L1, TOM1L2, TONSL, TPRKB, TRAIP, TREX1, TRMT61A, TSFM, TSHZ3, TSNARE1, TSPAN31, TSPAN9, TSPOAP1, TTC21B, TTC29, TTLL6, TUBA1A, TUBA1C, TUFM, TUG1, TUSC2, TWF2, TXNL4B, UBA7, UBE2E1, UBE2Z, UMAD1, UQCC5, UQCRC1, USH2A, USP19, USP4, VPS41, VRK2, WDR47, WDR55, WDR6, WHAMM, WNT3, WNT4, WNT9B, WRN, XPO4, XPO6, YJU2B, YPEL2, ZBTB18, ZCCHC8, ZDHHC12, ZDHHC5, ZFTRAF1, ZFYVE1, ZG16, ZKSCAN2, ZMAT2, ZMIZ2, ZMYND10, ZMYND8, ZNF19, ZNF251, ZNF34, ZNF367, ZNF410, ZNF48, ZNF510, ZNF517, ZNF589, ZNF638, ZNF654, ZNF782, ZNF800, ZNF821, ZNFX1, ZNHIT3, ZRANB2, ZSWIM6

Column: DAD2-13-e12270-s002.xlsx-S9-Table_S9_MAGMA-defined_651_significant_genes_p_2_67E-6
Caption: (http://www.ukbiobank.ac.uk) were used to calculate polygenic risk scores for the 12 AD‐related traits (Table **S1**)  Tables S1‐S11  Click here for additional data file
Genes (610): ABCB9, ADAT3, ADD1, AFF3, AFG1L, AGAP1, AKAP6, AKTIP, ALK, ALMS1, AMIGO1, AMIGO3, AMPD2, AMT, ANAPC4, ANKRD54, APBA1, APEH, APOBR, ARAP1, ARFGEF2, ARHGAP15, ARHGAP27, ARHGAP39, ARID1B, ARIH2, ARL6IP4, ARMC1, ARMH3, ARTN, ATF4, ATF7IP, ATP23, ATP2A1, ATP6V0B, ATXN1L, ATXN2L, ATXN7L2, AUTS2, AVL9, B3GALNT2, B3GALT2, B4GALT2, BAG5, BARHL2, BBX, BCL11A, BRWD1, BSN, BTBD18, C1orf210, C3orf62, C8orf82, CABP1, CACNA1E, CACNA1I, CADM2, CALN1, CALU, CAMK2N1, CAMKV, CAMTA1, CCDC134, CCDC136, CCDC24, CCDC71, CCT7, CD14, CD19, CD47, CDC14B, CDC20, CDC25C, CDC42, CDC73, CDH13, CDH2, CDH4, CDH7, CDH8, CDH9, CDHR4, CDK2, CDKAL1, CELA3A, CELSR2, CELSR3, CENPW, CEP170, CEP57, CHCHD3, CHST10, CHST11, CIMIP7, CKB, CLN3, CLP1, CNGB3, CNOT4, COA8, COL11A1, COL16A1, COL7A1, COX6A1, CPD, CPE, CPNE1, CRAT, CREB3L4, CRHR1, CRTC2, CSE1L, CSRNP3, CTNNA3, CTNND1, CUEDC2, CYB561D1, CYP2D6, CYSTM1, DAB1, DAG1, DALRD3, DAND5, DCAF16, DCC, DDN, DDX27, DENND4A, DENND4B, DEPDC1B, DHH, DHODH, DIPK2A, DNAAF19, DND1, DOLPP1, DPH2, DPP4, DTNBP1, DYSF, EBNA1BP2, EEF1AKMT1, EFL1, EFNA5, EFTUD2, EIF4EBP3, ELAVL2, ELOVL1, ELOVL3, ELOVL7, EPB41, EPHA3, EPHA5, ERAP2, ERBB3, ERCC8, ERLIN1, ESRRG, ESYT1, ETFDH, EXOC4, EXT1, FAM120A, FAM120AOS, FAM187A, FAM193A, FAM76B, FAM78B, FBXL15, FBXL17, FBXO41, FBXW4, FGF8, FHIP1A, FKBP9, FNIP2, FOXH1, FOXN3, FOXO3, FOXO6, FOXP1, FPGT-TNNI3K, FSD2, GALR3, GATAD2B, GATB, GBF1, GCAT, GFAP, GLCCI1, GLRX2, GLT8D1, GMPPB, GNAI2, GNAI3, GNAT1, GNL3, GOSR1, GPD2, GPM6A, GPR52, GPR61, GPT, GPX1, GRIA4, GRIN2A, GRIN3A, GRK4, GRM3, GRM7, GSTM2, GSTM4, H1-0, HABP4, HARS1, HARS2, HBEGF, HCFC2, HCRTR1, HHLA2, HIGD1B, HMGN1, HPS6, HRH4, HSF5, HTT, HYI, ICA1, IER2, IER5L, IFI30, IGDCC4, IGF2BP1, IGIP, IGSF9B, IHO1, IK, IKZF2, IKZF4, IL12RB1, IL17D, IL27, IMPDH2, INKA1, IP6K1, IP6K2, IPO13, IPO9, IST1, ITIH1, ITIH3, ITIH4, JARID2, JMJD1C, JTB, KCNH1, KCNIP2, KCNJ3, KCNN2, KDM4A, KIF16B, KIF18B, KIFC2, KLC1, KLHDC8B, KMT2D, KMT5A, LAMB2, LARGE1, LARP7, LAT, LCORL, LMBR1L, LMOD1, LONRF2, LRFN2, LRRC14, LRRC24, LSAMP, LSM4, LUZP2, LYL1, MACIR, MACROD2, MAML2, MAML3, MAN2A1, MAP3K20, MARK3, MAST3, MAST4, MCU, MECR, MED19, MED27, MED8, MEF2C, MGAT3, MICU1, MIEF1, MON1A, MORC2, MPHOSPH9, MPL, MSANTD1, MSANTD4, MSL2, MST1, MST1R, MTHFD1, MTMR2, MTMR4, MTRFR, MUL1, MYBPHL, MYLK, NACC1, NAT8, NCAM1, NCAPG, NCKIPSD, NDUFA2, NDUFAF2, NDUFAF3, NEGR1, NEK4, NFATC2IP, NFIA, NFIB, NFIX, NFKB2, NFS1, NICN1, NKIRAS1, NOL4L, NOTO, NOVA1, NPC1, NPIPB6, NPIPB7, NPIPB8, NPIPB9, NPM3, NR1D2, NREP, NSF, NT5DC2, NUP210L, NUPR1, NYAP2, OGA, OGFOD2, OPCML, OPN1SW, P4HTM, PA2G4, PARN, PBRM1, PCCB, PCDH17, PCDHA1, PCDHA10, PCDHA11, PCDHA2, PCDHA3, PCDHA4, PCDHA5, PCDHA6, PCDHA7, PCDHA8, PCDHA9, PDE1C, PDE2A, PDE4D, PEF1, PFDN1, PGPEP1, PHACTR3, PHF2, PHF20, PIK3C2B, PIK3R2, PITPNM2, PITX3, PLBD1, PLCL1, PLCL2, PLEKHA1, PLEKHM1, PLEKHM3, PLK2, PLXNA4, PMEL, PMFBP1, POP5, POU3F2, POU6F2, PPA2, PPIA, PPID, PPM1E, PPP1R16A, PPP1R3C, PPP2R3A, PPP3R2, PRADC1, PREX1, PRKAG1, PRKAR2A, PRKD1, PROS1, PRRC2C, PSD, PSMA5, PSMG1, PSRC1, PTGER3, PTPA, PTPN1, PTPRD, PTPRF, PTPRO, PTPRT, PTPRU, PURA, PURB, PURG, QARS1, QRICH1, RAB11A, RAB11FIP5, RAB13, RAB5B, RABEP2, RABGAP1L, RAD51C, RALYL, RAP1A, RBFOX1, RBL2, RBM12, RBM39, RBM5, RBM6, RBMS1, RECQL4, REEP3, RERG, RGS12, RHEBL1, RHOA, RILPL2, RIMS2, RMC1, RNF10, RNF123, RNF182, RNF4, RNF43, RO60, ROMO1, ROPN1, RORA, RPL15, RPL41, RPS19BP1, RPS26, RPS27, RTL6, RTN1, RUNX1T1, SAXO2, SBNO1, SCAMP4, SCAND1, SCMH1, SCN1A, SCN2A, SDCCAG8, SDK1, SELENOH, SEMA3F, SEMA6D, SENP6, SEPTIN3, SEPTIN4, SERPING1, SGF29, SH2B1, SH3BP2, SH3PXD2A, SHANK3, SHISA4, SHISA9, SIX3, SKA2, SLC25A20, SLC25A21, SLC26A6, SLC33A2, SLC35A4, SLC35D2, SLC39A1, SLC4A10, SLC4A9, SLC5A11, SLC6A9, SLC75A1, SMIM15, SMYD5, SND1, SNRNP35, SNX29, SOCS4, SORCS3, SORT1, SPAG4, SPCS1, SPMIP2, SPNS1, SPPL2A, SPPL2C, SPPL3, SPRED2, SRA1, SREBF2, SRPK2, SRSF4, ST3GAL3, ST6GALNAC3, STAB1, STAG1, STAU1, STX10, SULT1A1, SULT1A2, SUOX, SUPT4H1, SYNGR1, SYPL2, SZT2, TAB1, TCF20, TCF4, TCTA, TENM4, TET2, TEX14, TFAP2B, TGM5, TH, THRB, TIE1, TINAGL1, TMCO6, TMEM125, TMEM170B, TMEM200B, TMEM63C, TMEM89, TMX2, TNIP2, TNNI3K, TNRC6A, TONSL, TPRKB, TRAIP, TRIM37, TRIOBP, TRMT1, TRMT61A, TSHZ3, TSNARE1, TSPOAP1, TTC21B, TTC29, TUFM, TULP4, UBA7, UBE2E1, UCN2, UMAD1, UQCC5, UQCRC1, USP19, USP4, VWA5A, WBP2NL, WDHD1, WDR55, WDR6, WNT3, WNT4, WNT9B, WRN, XPO4, XRCC3, YIPF4, YPEL4, ZC3H10, ZDHHC5, ZFTRAF1, ZMAT2, ZMIZ2, ZNF385D, ZNF638, ZNF804B, ZNF821, ZNFX1, ZSWIM6

Column: DAD2-13-e12270-s002.xlsx-S9-Unnamed_9
Caption: (http://www.ukbiobank.ac.uk) were used to calculate polygenic risk scores for the 12 AD‐related traits (Table **S1**)  Tables S1‐S11  Click here for additional data file
Genes (617): ABCB9, ADAT3, ADD1, AFF3, AFG1L, AGAP1, AKAP6, AKTIP, ALK, ALMS1, AMIGO1, AMIGO3, AMPD2, AMT, ANAPC4, ANKRD54, APBA1, APEH, APOBR, ARAP1, ARFGEF2, ARHGAP15, ARHGAP27, ARHGAP39, ARID1B, ARIH2, ARL6IP4, ARMC1, ARMH3, ARTN, ATF4, ATF7IP, ATP23, ATP2A1, ATP6V0B, ATXN1L, ATXN2L, ATXN7L2, AUTS2, AVL9, B3GALNT2, B3GALT2, B4GALT2, BAG5, BARHL2, BBX, BCL11A, BRWD1, BSN, BTBD18, C1orf210, C3orf62, C8orf82, CABP1, CACNA1E, CACNA1I, CADM2, CALN1, CALU, CAMK2N1, CAMKV, CAMTA1, CCDC134, CCDC136, CCDC24, CCDC71, CCT7, CD14, CD19, CD47, CDC14B, CDC20, CDC25C, CDC42, CDC73, CDH13, CDH2, CDH4, CDH7, CDH8, CDH9, CDHR4, CDK2, CDKAL1, CELA3A, CELSR2, CELSR3, CENPW, CEP170, CEP57, CHCHD3, CHST10, CHST11, CIMIP7, CKB, CLN3, CLP1, CNGB3, CNOT4, COA8, COL11A1, COL16A1, COL7A1, COX6A1, CPD, CPE, CPNE1, CRAT, CREB3L4, CRHR1, CRTC2, CSE1L, CSRNP3, CTNNA3, CTNND1, CUEDC2, CYB561D1, CYP2D6, CYSTM1, DAB1, DAG1, DALRD3, DAND5, DCAF16, DCC, DDN, DDX27, DENND4A, DENND4B, DEPDC1B, DHH, DHODH, DHRS11, DIPK2A, DNAAF19, DND1, DOLPP1, DPH2, DPP4, DTNBP1, DYSF, EBNA1BP2, EEF1AKMT1, EFNA5, EFTUD2, EIF4EBP3, ELAVL2, ELOVL1, ELOVL3, ELOVL7, EPB41, EPHA3, EPHA5, ERAP2, ERBB3, ERCC8, ERLIN1, ESRRG, ESYT1, ETFDH, EXOC4, EXT1, FAM120A, FAM120AOS, FAM187A, FAM193A, FAM76B, FAM78B, FBXL15, FBXL17, FBXO41, FBXW4, FGF8, FHIP1A, FKBP9, FNIP2, FOXH1, FOXN3, FOXO3, FOXO6, FOXP1, FPGT-TNNI3K, FSD2, GALR3, GATAD2B, GATB, GBF1, GCAT, GFAP, GGNBP2, GLCCI1, GLRX2, GLT8D1, GMPPB, GNAI2, GNAI3, GNAT1, GNL3, GOSR1, GPD2, GPM6A, GPR52, GPR61, GPT, GPX1, GRIA4, GRIN2A, GRIN3A, GRK4, GRM3, GRM7, GSTM2, GSTM4, H1-0, HABP4, HARS1, HARS2, HBEGF, HCFC2, HCRTR1, HHLA2, HIGD1B, HMGN1, HPS6, HRH4, HSF5, HTT, HYI, ICA1, IER2, IER5L, IFI30, IGDCC4, IGF2BP1, IGIP, IGSF9B, IHO1, IK, IKZF2, IKZF4, IL12RB1, IL17D, IL27, IMPDH2, INKA1, IP6K1, IP6K2, IPO13, IPO9, IST1, ITIH1, ITIH3, ITIH4, JARID2, JMJD1C, JTB, KCNH1, KCNIP2, KCNJ3, KCNN2, KDM4A, KIF16B, KIF18B, KIFC2, KLC1, KLHDC8B, KMT2D, KMT5A, LAMB2, LARGE1, LARP7, LAT, LCORL, LMBR1L, LMOD1, LONRF2, LRFN2, LRRC14, LRRC24, LSAMP, LSM4, LUZP2, LYL1, MACIR, MACROD2, MAML2, MAML3, MAN2A1, MAP3K20, MARK3, MAST3, MAST4, MCU, MECR, MED19, MED27, MED8, MEF2C, MGAT3, MICU1, MIEF1, MON1A, MORC2, MPHOSPH9, MPL, MRM1, MSANTD1, MSANTD4, MSL2, MST1, MST1R, MTHFD1, MTMR2, MTMR4, MTRFR, MUL1, MYBPHL, MYLK, MYO19, NACC1, NAT8, NCAM1, NCAPG, NCKIPSD, NDUFA2, NDUFAF2, NDUFAF3, NEGR1, NEK4, NFATC2IP, NFIA, NFIB, NFIX, NFKB2, NFS1, NICN1, NKIRAS1, NOL12, NOL4L, NOTO, NOVA1, NPC1, NPIPB6, NPIPB7, NPIPB8, NPIPB9, NPM3, NR1D2, NREP, NSF, NT5DC2, NUP210L, NUPR1, NYAP2, OGA, OGFOD2, OPCML, OPN1SW, P4HTM, PA2G4, PARN, PBRM1, PCCB, PCDH17, PCDHA1, PCDHA10, PCDHA11, PCDHA2, PCDHA3, PCDHA4, PCDHA5, PCDHA6, PCDHA7, PCDHA8, PCDHA9, PDE1C, PDE2A, PDE4D, PEF1, PFDN1, PGPEP1, PHACTR3, PHF2, PHF20, PIGW, PIK3C2B, PIK3R2, PITPNM2, PITX3, PLBD1, PLCL1, PLCL2, PLEKHA1, PLEKHM1, PLEKHM3, PLK2, PLXNA4, PMEL, PMFBP1, POP5, POU3F2, POU6F2, PPA2, PPIA, PPID, PPM1E, PPP1R16A, PPP1R3C, PPP2R3A, PPP3R2, PRADC1, PREX1, PRKAG1, PRKAR2A, PRKD1, PROS1, PRRC2C, PSD, PSMA5, PSMG1, PSRC1, PTGER3, PTPA, PTPN1, PTPRD, PTPRF, PTPRO, PTPRT, PTPRU, PURA, PURB, PURG, QRICH1, RAB11A, RAB11FIP5, RAB13, RAB5B, RABEP2, RABGAP1L, RAD51C, RALYL, RAP1A, RBFOX1, RBL2, RBM12, RBM39, RBM5, RBM6, RBMS1, RECQL4, REEP3, RERG, RGS12, RHEBL1, RHOA, RILPL2, RIMS2, RMC1, RNF10, RNF123, RNF182, RNF4, RNF43, RO60, ROMO1, ROPN1, RORA, RPL15, RPL41, RPS19BP1, RPS26, RPS27, RTL6, RTN1, RUNX1T1, SAXO2, SBNO1, SCAMP4, SCAND1, SCMH1, SCN1A, SCN2A, SDCCAG8, SDK1, SELENOH, SEMA3F, SEMA6D, SENP6, SEPTIN4, SERPING1, SGF29, SH2B1, SH3BP2, SH3PXD2A, SHANK3, SHISA4, SHISA9, SIX3, SKA2, SLC25A20, SLC25A21, SLC26A6, SLC33A2, SLC35A4, SLC35D2, SLC39A1, SLC4A10, SLC4A9, SLC5A11, SLC6A9, SLC75A1, SMIM15, SMIM23, SMYD5, SND1, SNRNP35, SNX29, SOCS4, SORCS3, SORT1, SPAG4, SPCS1, SPMIP2, SPNS1, SPPL2A, SPPL2C, SPPL3, SPRED2, SRA1, SREBF2, SRPK2, SRSF4, ST3GAL3, ST6GALNAC3, STAB1, STAG1, STAU1, STX10, SULT1A1, SULT1A2, SUOX, SUPT4H1, SYNGR1, SYPL2, SZT2, TAB1, TBC1D3G, TBC1D3H, TBCE, TCF20, TCF4, TCTA, TENM4, TET2, TEX14, TFAP2B, TGM5, TH, THRB, TIE1, TINAGL1, TMCO6, TMEM125, TMEM170B, TMEM200B, TMEM63C, TMEM89, TMX2, TNIP2, TNNI3K, TNRC6A, TONSL, TPRKB, TRAIP, TRIM37, TRIOBP, TRMT1, TRMT61A, TSHZ3, TSNARE1, TSPOAP1, TTC21B, TTC29, TUFM, TULP4, UBA7, UBE2E1, UCN2, UMAD1, UQCC5, UQCRC1, USP19, USP4, VWA5A, WBP2NL, WDHD1, WDR55, WDR6, WNT3, WNT4, WNT9B, WRN, XPO4, XRCC3, YIPF4, YPEL4, ZC3H10, ZDHHC5, ZFTRAF1, ZMAT2, ZMIZ2, ZNF385D, ZNF638, ZNF804B, ZNF821, ZNFX1, ZSWIM6
